Paper: PMC13581598 (part 6 of 15)
Gene lists read by software from the paper's tables and supplementary files (Rummagene). Names were converted to human gene symbols, whatever the organism studied; row order is not kept.

Column: 41586_2026_10877_MOESM15_ESM.xlsx-9mo_-_CDM4-Unnamed_86
Genes (294): ABCA1, ABCC9, ACSL3, ACTN2, ADAMTS3, ADD3, ADGRG1, ADGRV1, AHCYL1, AHCYL2, ANK2, ANXA5, APC, APLP2, APOE, AQP4, ARAP2, ARHGAP5, ARID5B, ARL6IP1, ASPH, ATF3, ATP1A1, ATP1A2, ATP1B2, B2M, BAALC, BCAN, BEX3, BHLHE40, BICD1, BMP2K, BMPR1B, C1orf122, CA2, CACHD1, CALM1, CAMK2D, CANX, CCDC80, CCNL1, CD44, CD63, CD81, CD9, CDK2AP1, CDO1, CEBPD, CHSY3, CKB, CLU, CNN3, COL11A1, COX6C, COXFA4, CPEB4, CREB5, CRY1, CRYAB, CSPG5, CST3, CTNNA2, CTNND2, CYCS, CYSTM1, DBI, DDAH1, DDR1, DLG2, DNER, DOK5, DST, DTNA, EDNRB, EEPD1, ELOVL5, ERBIN, ETV6, EVA1C, EZR, F3, FABP5, FABP7, FAM107A, FAM171B, FAT1, FBXL7, FBXO32, FGFR1, FMN2, FOS, FOSB, FSTL1, FTL, FUT9, GABARAPL2, GADD45B, GAREM1, GCSH, GEM, GFAP, GLI3, GLIS3, GLUD1, GLUL, GNG5, GPC6, GPM6A, GPM6B, H3-3B, HES1, HLA-A, HLA-E, HMGCS1, HMGN3, HOPX, HSP90AA1, HSP90B1, HSPA5, HSPA8, HSPA9, HSPB1, HSPE1, HSPH1, HTRA1, ID2, ID4, IDI1, IGFBP5, IQGAP2, IRS2, ITM2B, ITM2C, ITPR2, JUN, JUNB, JUND, KCNMA1, KCNN3, LAMP1, LAMP2, LDHB, LGALS3, LHX2, LIMCH1, LMO2, LPP, LRIG1, LRP1B, LRRC3B, LSAMP, LTBP1, LYST, MAP3K5, MAST4, MDGA2, METRN, MGAT4C, MGST3, MIF, MLC1, MOXD1, MSMO1, MT-ND1, MT-ND2, MT-ND3, MT-ND4, MT-ND5, MT1E, MT1X, MT2A, MT3, MYO10, MYO1E, NAALADL2, NAMPT, NAV2, NCAN, NDRG2, NFE2L2, NKAIN3, NLGN1, NMB, NOTCH2, NPAS3, NRG1, NRG3, NTM, NUFIP2, OGFRL1, OSBPL6, PAM, PARD3B, PDE3A, PDE4B, PEA15, PEBP1, PHYHIPL, PIK3C2A, PKM, PLAAT3, PLCE1, PLEKHG1, PLPP3, PMP2, PON2, PPP1CB, PPP2R2B, PRDX1, PREX2, PRKD1, PRKG1, PRKN, PRNP, PSAP, PSAT1, PSD3, PTGDS, PTN, PTPRM, PTPRZ1, QKI, RAB31, RAB7A, RFX4, RGMA, RGS6, RHEB, RORA, S100B, SAMD4A, SASH1, SAT1, SCD, SCG2, SCN1A, SCRG1, SDCBP, SEC62, SELENOW, SEMA5A, SEMA6A, SEPTIN7, SERF2, SHROOM3, SIK3, SLC1A2, SLC1A3, SLC25A5, SLC2A3, SLC35F1, SLC4A10, SLC4A4, SLC7A11, SLCO1C1, SNX3, SOD1, SORBS1, SORL1, SOX2, SOX9, SPAG16, SPATA6, SPIRE1, SPRY2, SQSTM1, ST6GALNAC5, STAT3, SYT11, TIMP2, TIMP3, TLE4, TMBIM6, TMEM132B, TNC, TNIK, TNRC6A, TPST1, TRIM9, TRPS1, TSPAN3, TSPAN7, TTYH1, UBC, UQCR11, VAT1L, VIM, WWOX, YBX3, ZFAND5, ZFHX4, ZFP36L1, ZFP36L2, ZHX2

Column: 41586_2026_10877_MOESM15_ESM.xlsx-9mo_-_CDM4-Unnamed_94
Genes (358): ABCA1, ABCC9, ABLIM1, ACTN1, ACTN2, ADAMTS3, ADD3, ADGRG1, ADGRV1, AGT, AHCYL1, AHCYL2, ALDH7A1, ANKFN1, ANOS1, ANXA1, ANXA5, AP1S2, APC, APOE, AQP4, ARAP2, ARHGAP5, ARHGEF3, ARID5B, ARL6IP5, ARRDC4, ATP1A2, ATP1B1, ATP1B2, ATP5F1E, B2M, B3GAT2, BAALC, BBOX1, BBS9, BCAN, BCKDHB, BCL6, BHLHE40, BICD1, BMPR1B, C1QL1, C1orf122, C8orf34, CA2, CALM2, CAMK2D, CANX, CCDC80, CD44, CD63, CD81, CD9, CD99, CDK2AP1, CDO1, CEBPD, CFI, CHL1, CKB, CLIC4, CLU, CNN3, COBLL1, COLEC12, COPS9, COX6A1, COX6C, COXFA4, CPEB2, CRISPLD1, CRYAB, CST3, CSTB, CTNNA1, CTNNA2, CTNND2, CTSB, CTSH, CXXC5, DAAM2, DAD1, DBI, DCLK1, DDAH1, DDR1, DKK3, DNER, DOCK7, DOK5, DPP10, DPY19L1, DPYD, DPYSL2, DST, DTNA, EEA1, EFTUD2, ELN, EMP3, EPB41L3, EPB41L4A, EPCIP, ERBIN, EVA1C, EZR, F3, FABP7, FAM107A, FAM135A, FAM181B, FBXL7, FBXO32, FERMT2, FEZ1, FMN2, FOS, FRMD5, FSTL1, FTH1, FUT9, GAB1, GABARAP, GABARAPL2, GALNT15, GALNT17, GAP43, GCSH, GFAP, GJA1, GLIS3, GLUL, GNG12, GNG5, GPM6A, GPM6B, GPR158, GPRC5B, GRIN2A, HEPACAM, HES1, HLA-A, HLA-B, HLA-C, HLA-E, HMGCS1, HSPE1, HTRA1, ID2, ID3, ID4, IGFBP5, IGFBP7, IQGAP2, IRS2, ITGA6, ITM2B, ITM2C, ITPKB, ITPR2, JUN, KANK1, KAZN, KCNMA1, KCNN3, KLF6, LAMP1, LAMP2, LDHB, LGALS1, LGALS3, LHFPL6, LIFR, LPP, LRIG1, LRP1B, LSAMP, LTBP1, LYST, MAML2, MAN1C1, MAP3K5, MAPK4, MAST4, MDGA2, METRN, MFHAS1, MGAT4C, MGST3, MIF, MLC1, MOXD1, MPC1, MSMO1, MT-ATP6, MT-CO1, MT-CYB, MT-ND1, MT-ND2, MT-ND3, MT-ND4, MT-ND4L, MT-ND5, MYL6, MYO10, NAMPT, NAV1, NAV2, NCAN, NCKAP5, NDUFA13, NEBL, NICOL1, NKAIN3, NLGN1, NMB, NPAS3, NPC2, NRG3, NTM, NTRK2, NUDT4, OGFRL1, OST4, PALLD, PARD3B, PCDH9, PCGF5, PCSK1N, PCSK5, PDE4B, PEA15, PEAK1, PEBP1, PFKFB3, PHPT1, PHYHIPL, PLAAT3, PLAAT4, PLCE1, PLP1, PLPP3, PLTP, PLXNA4, PMP2, PMP22, POLR2L, PON2, PPFIA1, PPP1CB, PPP2CB, PPP2R2B, PPP3CA, PRDX1, PRDX6, PRKD1, PRKG1, PRNP, PRUNE2, PSAP, PSAT1, PSD3, PTGDS, PTPRM, PTPRZ1, PTTG1IP, QKI, RAB31, RETREG1, RFTN1, RFX4, RGMA, RGS6, RHOA, RHOQ, RNF19A, S100A10, S100B, SAMD4A, SARAF, SAT1, SCD, SCD5, SCG2, SCN1A, SCP2, SCRG1, SDC3, SDCBP, SEC62, SELENOW, SEMA5A, SEMA6A, SEPTIN2, SEPTIN7, SERF2, SHROOM3, SKP1, SLC16A9, SLC1A3, SLC2A3, SLC44A5, SLC7A11, SLCO1C1, SMAD1, SMYD3, SNCAIP, SNX3, SOD1, SOD2, SORBS1, SORL1, SOX2, SOX9, SPAG16, SPARC, SPARCL1, SPON1, SPTBN1, SQSTM1, SSPN, SYT11, TANC2, TGFB2, TIMP2, TIMP3, TJP1, TMBIM6, TMED10, TMEM163, TMEM232, TMEM47, TNC, TNIK, TNRC6A, TPST1, TRIM9, TRPS1, TSC22D4, TSPAN3, TTYH1, UBL3, UBL5, UQCR11, UTRN, VCL, VIM, WLS, WWC1, WWOX, WWTR1, YAP1, YBX3, ZFP36L1, ZFP36L2, ZHX2, ZNF106

Column: 41586_2026_10877_MOESM15_ESM.xlsx-9mo_-_CDM4-Unnamed_102
Genes (220): AASS, ADAMTS6, ADGRG1, AFF4, AHCYL1, ANKRD6, ARHGAP42, ASCL1, BAZ2B, BCAN, BHLHE40, BPTF, BTG2, CAMK2D, CD63, CD9, CDH20, CDK6, CDYL, CEP83, CHD7, CHD9, CHL1, CHST11, COLGALT2, CREB5, CSMD1, CST3, CTNNA3, CTNND2, CXCL14, DBI, DHRSX, DLG2, DLGAP1, DLL1, DLL3, DPF3, DPP6, DSEL, DST, EEF1A1, EEF1G, EGFR, EGR1, EIF4G3, EPN2, ETV1, ETV6, FABP5, FAM110B, FAM181B, FBXL17, FBXL7, FMNL2, FOS, FXYD6, GAS1, GLCCI1, GPC6, GPR158, GRIA3, GRID2, HES6, HIP1, HOPX, HTRA1, IER2, IFI16, IGFBP2, ITGA7, JAG1, JAM3, JUN, KAT2B, KMT2C, LDHB, LDLRAD3, LIMA1, LRIG1, LRP1, LRP1B, LRRN1, LRRTM3, LSAMP, LTBP1, MAGI1, MAML2, MAP2, MARCKS, MOXD1, MTAP, MYO10, NAALADL2, NAV2, NCAM2, NCKAP5, NIN, NKAIN3, NLGN1, NLGN4X, NOTCH2, NOVA1, NPAS3, NRCAM, NRXN1, NUFIP2, OLIG1, OLIG2, OSBPL6, PABPC1, PCSK5, PDE4B, PDGFRA, PHYHIPL, PID1, PITPNC1, PLCE1, PLXNC1, PMP2, POLR2F, POU3F2, PPP2R2B, PRKD1, PSD3, PTPRZ1, RAB31, RACK1, RBMX, REV3L, RFTN2, RFX3, RFX4, RGS6, RHOBTB3, RHOJ, RNF180, RORA, RORB, RPL10, RPL10A, RPL12, RPL13, RPL13A, RPL14, RPL15, RPL17, RPL18, RPL19, RPL22L1, RPL23A, RPL26, RPL28, RPL29, RPL3, RPL5, RPL6, RPL7, RPL7A, RPLP0, RPN2, RPS12, RPS14, RPS15A, RPS18, RPS19, RPS2, RPS23, RPS27A, RPS3, RPS3A, RPS4X, RPS5, RPS6, RPS8, RPS9, SCD5, SCN1A, SDC3, SEMA5A, SEPTIN7, SERINC5, SERPINE2, SESN3, SEZ6L, SLC1A2, SLC24A3, SLC60A2, SMARCC1, SMOC1, SNCAIP, SNTG1, SOX2, SOX5, SOX9, SPATA6, SPON1, SPRED2, SPRY2, SRGAP1, SRI, STAT3, STIM2, SUMF1, TANC2, TAOK3, TCF12, TLK1, TNC, TPST1, TRIM44, TRIM9, TRPS1, UST, WSCD1, ZBTB20, ZEB1, ZFPM2, ZNF521, ZNRF3

Column: 41586_2026_10877_MOESM15_ESM.xlsx-9mo_-_APM-Unnamed_6
Genes (175): ACTG1, ACTR3B, ADAM9, ADGRV1, AKAP12, ANP32E, APC, ARHGAP5, ARL6IP1, ASPH, ATAD2, B2M, BHLHE40, BNIP3, CALM1, CALM2, CARHSP1, CASP3, CCND2, CENPF, CKAP2, CKB, CNN3, CREB5, CTNNA1, DDX5, DEK, DGKB, DNAJA1, DOK5, DYNC2H1, DYNLL1, EEPD1, EFNB2, EGR1, ENO1, ESR2, ETV1, EVA1C, EZR, FABP7, FBXL7, FGFR1, FOS, FOXG1, FZD3, GAB1, GAPDH, GAS1, GLI3, GNG5, GPM6B, GRID2, H2AZ1, H2AZ2, H3-3A, HES1, HMGB1, HMGB2, HMGN2, HMGN3, HNRNPA2B1, HNRNPA3, HNRNPC, HNRNPDL, HNRNPK, HSP90AA1, HSP90AB1, HSP90B1, HSPA5, HSPA8, HSPB1, HSPD1, HSPE1, HSPH1, ID4, IER2, IL33, ITM2B, JUN, JUND, KCNIP4, KIF5B, KLF6, LHX2, LIFR, LIMA1, LRRC3B, LTBP1, MAGI1, MAGI2, MAP4, MARCKS, MED12L, MMS22L, MOB3B, MOXD1, MT2A, MYO10, NAP1L1, NFE2L2, NPAS3, NPY, NR2F1, NRG1, NUCKS1, NUSAP1, P2RY14, PARD3B, PGK1, PLAT, PLCE1, PLCH1, PLEKHG1, PMP2, PPIA, PPP1CB, PREX2, PRKD1, PSIP1, PTGES3, PTN, PTPRM, PTPRZ1, PTTG1, QKI, RAB3GAP2, RAC1, RAD21, RHEB, ROCK2, RPS20, SAMD4A, SAT1, SDCBP, SEL1L3, SEPTIN7, SFRP1, SHROOM3, SIPA1L1, SLC1A3, SLC2A3, SLC3A2, SLCO1C1, SMARCA2, SMS, SON, SOX2, SOX6, SOX9, SPRY2, SRSF3, SSB, SYNE1, SYNE2, SYT11, TCIM, TMBIM6, TMEM132B, TMEM132D, TMEM65, TNC, TOP2A, TOX, TRIM24, TRIM9, TSC22D1, TUBA1A, TUBA1B, TXNRD1, UBC, UBE2S, VIM, ZEB1, ZFP36L1

Column: 41586_2026_10877_MOESM15_ESM.xlsx-9mo_-_APM-Unnamed_14
Genes (358): AASS, ABHD3, ABTB2, ACTR3B, ADAM9, ADAMTS6, ADCY2, ADD1, ADGRB3, ADGRV1, ADK, ADRA1B, AEBP2, AGO3, AGPAT4, AHCYL2, AKAP13, AKAP6, ANK2, ANKFN1, ANKRD12, ANKRD17, ANKRD28, APC, APP, ARAP2, ARFGEF1, ARGLU1, ARHGAP12, ARHGAP21, ARHGAP5, ASAP1, ASPH, ASXL1, ATG7, ATP10B, ATP2C1, ATXN2, BCL2L14, BHLHE40, BICD1, BMP2K, BMP7, BMPR1B, CACHD1, CAMK2D, CARMIL1, CBR4, CCDC175, CDH4, CDK14, CDON, CELSR1, CHD2, CHKA, CHORDC1, CHST11, CHSY3, CNKSR3, COL11A1, COL4A5, COL4A6, CPA6, CPNE4, CREB5, CSMD3, CSTPP1, CTBP2, CTNNA1, CTNNA3, CTNND1, CTNND2, DACH1, DENND1A, DENND5B, DGKB, DIP2B, DLG1, DMD, DNAH14, DNAJC1, DOCK1, DOCK7, DOK5, DYNC2H1, DYRK1A, EEPD1, EFNB2, EHBP1, EIF4G3, ELP4, EPB41L3, ERBIN, ESR2, ESRRG, ETV1, ETV6, EVA1C, EXT1, EXTL3, FAM13A, FAM171B, FBXL7, FBXO32, FGFR1, FGFR2, FHIT, FHOD3, FNDC3A, FNIP1, FOXG1, FOXP1, FRY, FSTL1, FUT8, FUT9, FZD3, GAB1, GAB2, GEM, GLI3, GLIS3, GPC5, GPC6, GPCPD1, GRB10, GRID2, GRIN2A, GULP1, HDAC4, HDAC9, HIBCH, HMGCS1, HS2ST1, HSPD1, HSPH1, IGF2BP3, IGSF11, IL33, INPP4A, INTU, IQGAP2, ITFG1, JAM3, KAZN, KDM6A, KIAA1217, KIAA1958, KIF1B, KIF21A, KIF5C, KLHDC8A, KMT2C, L3MBTL4, LARP4, LDB2, LIFR, LIMCH1, LPP, LRIG1, LRP1B, LRP4, LRP6, LRRC3B, LRRTM3, LRRTM4, LSAMP, LTBP1, LYST, MACF1, MAGI1, MAGI2, MALT1, MAMDC2, MAP4, MAPK4, MARK1, MARK3, MAST4, MED12L, MEGF10, MFHAS1, MGAT4C, MKLN1, MLLT10, MOB3B, MOXD1, MPPED2, MRC2, MSI2, MTHFD1L, MYO10, MYO16, MYO1E, MYO5B, MYO6, N4BP2L2, NAALADL2, NCALD, NCAM2, NCKAP5, NEDD4L, NEXMIF, NFAT5, NFE2L2, NFIA, NHSL1, NKAIN3, NLGN1, NOS1AP, NOTCH2, NPAS3, NRG1, NRG3, NSMCE2, OPHN1, OSBPL6, OXR1, P2RY14, PAG1, PALLD, PAQR3, PARD3, PARD3B, PAXBP1, PCCA, PCSK5, PDE10A, PDE3A, PDE4B, PDE9A, PDGFC, PDGFD, PDZRN3, PELI2, PHIP, PHLPP1, PIK3C2A, PIK3CB, PKD2, PLAT, PLCB1, PLCE1, PLCG2, PLCH1, PLEKHA5, PLEKHG1, PPFIA1, PPP1R12A, PPP1R9A, PRDM16, PREX2, PRICKLE2, PRKCA, PRKD1, PRKN, PRR16, PSD3, PTH2R, PTK2, PTPN12, PTPN13, PTPRG, PTPRM, PTPRZ1, PXDN, QKI, RAB3GAP2, RAD51B, RALGAPA2, RASAL2, REV3L, RFTN2, RGL1, RGS6, RHOJ, RNF180, ROCK2, SAMD4A, SASH1, SBF2, SDCCAG8, SDK1, SEL1L3, SETD5, SH3RF1, SHROOM3, SIK3, SIPA1L1, SLC1A3, SLC26A7, SLC2A3, SLC35F1, SLC4A10, SLC60A2, SLC8A1, SLCO1C1, SMARCA2, SMYD3, SORBS1, SORCS1, SORT1, SOX5, SOX6, SPATA13, SPIRE1, SPRED1, SREBF2, STK3, STK39, STOX2, SYNE1, SYNE2, TANC1, TAOK3, TBC1D1, TBL1X, TBL1XR1, TFRC, TLE1, TLE4, TLK1, TLN2, TMEM108, TMEM131, TMEM132B, TMEM132D, TMEM135, TMEM163, TMEM65, TNC, TNKS, TNRC6A, TOX, TRA2A, TRIM24, TRIM9, TRIO, TRPS1, TSC22D1, TSC22D2, TSPAN5, TXNRD1, UST, VAT1L, VGLL4, WDFY3, WSB1, WWOX, XPO1, YTHDF3, ZBTB20, ZEB1, ZFHX4, ZHX3, ZMYM2, ZMYND8, ZNF385D

Column: 41586_2026_10877_MOESM15_ESM.xlsx-9mo_-_APM-Unnamed_22
Genes (194): ACTR3B, ADGRB3, AFDN, AKT3, ANO4, ASAP1, ATP1B3, ATRX, BASP1, BAZ2B, BCL11B, BTG1, C12orf57, CACNA2D1, CADM1, CADM2, CALD1, CBFA2T2, CCNI, CCSER1, CDH4, CDON, CECR2, CERS6, CHD7, CLASP2, CLVS1, CMC1, CNR1, CORO1C, CPEB2, CRB1, DAAM1, DACH1, DCX, DENND1B, DPYSL3, EBPL, EFNB2, EGR1, EIF3E, ELAVL2, ELAVL4, EMX2, ENC1, EOMES, EPHA3, ESR2, EZH2, FGF13, FIGN, FOS, FOXN2, FOXN3, FRYL, FSIP2, FUT9, FZD3, GPM6A, GPR137C, GPR39, GRIA3, GRID2, GSE1, GTF2I, GULP1, H1-0, H1-10, H3-3A, H3-3B, H4C3, HDAC9, HMGN2, IGFBPL1, IL1RAPL1, IL7, INSM1, JUND, KALRN, KAT6A, KCNH7, KCNQ3, KIF26B, KLF12, KMT2C, LDB2, LNPK, LRFN5, MAGI1, MAML3, MAP2, MAP4K4, MARCHF1, MARCKS, MBD5, MEIS2, MLLT11, MMP16, MPPED2, MTCL1, NCOA2, NEDD4L, NFIA, NFIB, NKAIN3, NNAT, NR2F1, NRXN1, NRXN3, PABPC1, PAK3, PAM, PAX6, PBX1, PCM1, PCMTD1, PEG10, PKIA, PLCB4, PLPPR1, POU2F1, POU3F2, POU3F3, PRAG1, PRDX1, PTBP3, PTMA, PTPRS, QSER1, RASGRP1, RB1CC1, RBPJ, RERE, RNASEH2B, RND3, RNF130, ROBO2, RORA, RPL10, RPL30, RPL39, RPL7, RPS11, SCARB2, SEL1L3, SENP7, SETBP1, SEZ6L, SFRP1, SGCG, SLC1A2, SLC22A23, SLCO5A1, SNCAIP, SOX11, SOX4, SOX6, SPAG9, SPIRE1, SRGAP3, SSBP2, STK39, STMN1, STMN2, SYNE2, TCF4, TENM1, TENM4, TFDP2, TMEM132B, TMSB4X, TMTC2, TRIM13, TRIM2, TUBA1A, TUBB, TUBB3, UBE2E3, UBE2QL1, UBR5, UNC5D, VCAN, VPS13B, ZBTB20, ZC2HC1A, ZFHX4, ZHX3, ZMIZ1, ZNF292, ZNF609, ZNF638, ZNF704, ZNF804A, ZSWIM5

Column: 41586_2026_10877_MOESM15_ESM.xlsx-9mo_-_APM-Unnamed_30
Genes (196): AAMDC, ABHD3, ABTB2, ACBD3, ACSL3, ACVR2A, AFF4, AGFG1, ANKHD1, ARHGEF38, ARID4A, ARID4B, ARIH1, ARK2N, ARRDC3, ASH1L, ATOSA, ATP11B, ATP1B3, ATP2C1, ATP6V1H, ATP8A1, BTAF1, BZW2, CACYBP, CBFA2T2, CDC42EP3, CDH12, CDH20, CDON, CENPC, CGGBP1, CHORDC1, CNNM2, COPA, CTNND1, CTR9, DACH1, DENND4C, DENND5A, DHX36, DNAJB1, DNAJB6, DNAJC1, DUSP16, ECD, EIF3H, ELL2, EPB41L2, EPB41L4A, EPHA4, ERO1B, EXT1, FAM13A, FBXW7, FDFT1, FGD4, FOXP2, FRS2, FXR1, GBF1, GDAP2, GFPT1, GMCL1, GPBP1, GPR137C, GULP1, H3-3B, HDAC9, HIBCH, HMGCS1, HNRNPC, HNRNPU, HSP90AA1, HSP90AB1, HSPA1B, HSPB1, HSPD1, HSPH1, HYCC1, HYCC2, IFRD1, INTS12, JAM3, KDM5A, KDM5B, KHDRBS2, KLHL28, KMT2E, LARP4, LCORL, LMTK2, LUZP1, MAGI3, MAP3K13, MAPRE2, MARK3, MBNL1, MBNL2, MCU, MEGF9, MGAT4C, MOB4, MON2, MRPL18, MTDH, MXD1, MYO6, NCALD, NCAM2, NFATC3, NOP58, NUDC, NUFIP2, NUMB, ORC2, OSBPL8, OSBPL9, PDGFD, PDS5A, PDS5B, PIAS2, PIK3C3, PKIA, PLCL1, PPFIBP1, PPP2R2A, PPP2R5E, PRKD3, PRPF40A, PSME4, PTPN13, RAB8B, RANBP9, RAPGEF2, RASA1, RBM39, RC3H1, RELCH, RFTN2, RGL1, RLF, RPL39, RYBP, SMC5, SMCHD1, SOX4, SPAG9, STIP1, STRAP, SYAP1, TAF2, TAOK3, TCP1, TENT2, TENT4B, TERF2IP, TFCP2, TMEFF2, TMEM41B, TNKS, TOGARAM1, TOP1, TOP2B, TRA2A, TRA2B, TSC22D2, TXNDC16, TYW1B, UBAP1, UBR1, UBR3, USP33, USPL1, VMP1, WAC, WDFY2, WDFY3, WDR17, WDR37, WNT5B, XPO1, XPR1, YME1L1, YTHDF3, YWHAG, YY1, ZBTB11, ZDHHC20, ZFC3H1, ZFHX4, ZHX1, ZNF10, ZNF451, ZNF654, ZNF804A

Column: 41586_2026_10877_MOESM15_ESM.xlsx-9mo_-_APM-Unnamed_38
Genes (535): AAK1, ABI2, ABLIM1, ABR, ACSL4, ACVR2A, ACYP2, ADAM19, ADAMTS19, ADCY2, ADGRL1, ADGRL3, ADGRV1, AFDN, AFF3, AGAP1, AGBL4, AGTPBP1, AIG1, AKAP9, ALCAM, ALDH1A2, ANK2, ANK3, ANKRD36, ANKRD36B, ANKRD36C, ANKS1A, APBA1, APBA2, APBB2, ARFGEF3, ARHGAP20, ARHGAP26, ARHGAP35, ARHGAP44, ARHGEF12, ARHGEF7, ARK2C, ARL17B, ARPP21, ASIC2, ASTN2, ATCAY, ATP1A3, ATP1B1, ATP2A2, ATP2B1, ATP2B2, ATP6V0A1, ATP8A2, ATP9A, ATRNL1, AUTS2, B3GAT1, BACH2, BBS9, BCL11A, BEX2, BICDL1, BMERB1, BMPER, BRINP1, BSN, C1orf21, C8orf34, CACNA1A, CACNA1B, CACNA1C, CACNA1D, CACNA1E, CACNA2D3, CACNB4, CADPS, CALN1, CAMK2B, CAMK2D, CAMK2N1, CAMK4, CCDC6, CCSER1, CD47, CDC14B, CDH11, CDH13, CDH18, CDK14, CDKL5, CELF1, CELF2, CELF4, CELF5, CHD5, CHL1, CLIP1, CLMN, CLSTN1, CLSTN2, CMIP, CNIH3, CNTN1, COG5, COL12A1, CPE, CPEB3, CSMD1, CSMD2, CSMD3, CSRNP3, CTNND2, CTTNBP2, CXADR, CYRIA, CYRIB, DAB1, DAPK1, DCC, DCLK1, DDAH1, DGKD, DGKI, DIP2A, DIP2B, DIP2C, DIRAS2, DLG1, DLG2, DLG5, DLGAP1, DLGAP2, DLGAP4, DMD, DNAH14, DNAJC6, DNER, DNM1, DOCK3, DOCK9, DOK6, DPP10, DPP6, DPY19L1, DSCAM, DSCAML1, DST, DUSP4, DYNC1H1, DYNC1I1, DZIP3, ECPAS, EFNA5, EFR3B, ELMO1, EML6, ENC1, ENOX1, ENTREP2, EPB41L1, EPHA5, ERC2, EVL, EXT1, FARP1, FAT3, FBXL17, FBXL2, FGF12, FLRT2, FMN1, FMN2, FMNL2, FNBP1L, FRAS1, FRMD4A, FRMD5, FRMPD4, FRRS1L, GABBR2, GABRB1, GABRB2, GABRB3, GABRG2, GABRG3, GALNT13, GALNT14, GALNT17, GALNT2, GAREM1, GARNL3, GAS7, GFOD1, GNAL, GNAO1, GOLGA8A, GOLGA8B, GPC5, GPC6, GPR158, GPRIN3, GRAMD1B, GRIA1, GRIA2, GRID1, GRIK2, GRIK3, GRIN2A, GRIN2B, GRIP1, GRK3, GRM5, GUCY1A2, HDAC4, HECTD2, HECTD4, HECW2, HERC1, HIVEP2, HIVEP3, HOMER1, HS3ST2, HS3ST4, HS6ST3, HSPA12A, IDS, IGSF21, IQCJ-SCHIP1, IQSEC1, JAZF1, KALRN, KANSL1, KAZN, KCNB2, KCNH1, KCNIP1, KCNJ3, KCNJ6, KCNK1, KCNMA1, KCNN2, KCNQ5, KHDRBS2, KHDRBS3, KIAA1217, KIAA1549, KIAA1549L, KIAA1671, KIDINS220, KIF1A, KIF3A, KIFAP3, KIRREL3, L1CAM, LARGE1, LDB2, LHFPL2, LIMCH1, LIN7A, LINGO1, LMO3, LMO7, LMTK2, LPP, LRFN2, LRP1B, LRRC4C, LRRC7, LRRFIP1, MACF1, MACROD2, MAPT, MARCHF3, MCF2L, MCTP1, MDGA2, MEF2C, MGAT5, MGST1, MICAL2, MICAL3, MMP3, MPPED1, MSRA, MT-ATP8, MT-CO1, MT-CYB, MT-ND1, MT-ND2, MT-ND4, MT-ND4L, MT-ND5, MT-ND6, MTUS2, MYCBP2, MYO5A, MYRIP, MYT1L, NALF1, NAV2, NAV3, NBEA, NCAM1, NCOA7, NDRG4, NEBL, NEGR1, NELL1, NELL2, NFASC, NFAT5, NIN, NKAIN2, NLGN4X, NMNAT2, NPTN, NPTX1, NRCAM, NRG2, NRG3, NRSN1, NRXN1, NSF, NSG2, NTRK2, NTRK3, NUMB, OLFM1, OLFM3, OPCML, OSBP2, OSBPL3, OSBPL8, OSTN, OTUD7A, OXR1, P4HA3, PACS1, PAFAH1B1, PAK5, PALM2AKAP2, PCDH11X, PCDH11Y, PCDH17, PCDH9, PCLO, PCNX2, PCSK1, PDE1A, PDE1C, PDE4D, PDE8B, PGM2L1, PHACTR1, PHACTR3, PICALM, PITPNC1, PLCB1, PLCG2, PLCL2, PLEKHA5, PLPPR4, PLXDC2, PLXNA2, POU2F2, PPFIA2, PPM1E, PPP1R13B, PPP2R2C, PPP3CA, PREPL, PRICKLE1, PRICKLE2, PRKACB, PRKAG2, PRKCB, PRKCE, PSME4, PTK2, PTPRD, PTPRG, PTPRN2, PTPRO, PTPRR, PTPRS, R3HDM1, R3HDM2, RAB11FIP4, RAB3B, RABGAP1L, RALGPS1, RALGPS2, RALYL, RANBP17, RAP1GAP2, RASAL2, RBFOX1, RBFOX2, REEP1, RERG, RGL1, RGS7, RIMBP2, RIMS1, RIMS2, RNF150, RNF182, RPS6KA3, RRAS2, RTN3, RTN4, RUNDC3B, RUNX1T1, RYR2, RYR3, SAMD12, SATB2, SCAI, SCG2, SCN2A, SCN8A, SCUBE1, SDK1, SEMA3C, SEMA5A, SEMA6D, SERINC1, SERPINI1, SESTD1, SEZ6, SGIP1, SGSM1, SH3BP5, SH3GL2, SH3GL3, SH3RF3, SHANK2, SHC4, SHISA9, SHTN1, SIPA1L1, SLC1A2, SLC23A2, SLC24A2, SLC24A3, SLC2A13, SLC35F3, SLC38A1, SLC44A5, SLC4A10, SLC8A1, SLCO3A1, SLIT1, SMAP1, SNAP25, SNAP91, SNCA, SNRNP70, SNX32, SOBP, SORBS2, SORCS1, SORCS2, SORCS3, SORL1, SOX5, SPARCL1, SPOCK1, SPRED2, SPTBN1, SPTBN4, SRCIN1, SRGAP2, SRPK1, SRPK2, SRRM3, SRRM4, SSBP3, SSH2, ST6GAL2, ST6GALNAC3, ST6GALNAC5, STRBP, STT3B, STXBP1, STXBP5L, SUN1, SV2B, SYN2, SYN3, SYNE1, SYP, SYT1, SYT14, SYT16, TANC2, TBR1, TCF20, TENM1, TENM3, TIMP3, TLE4, TMCC1, TMEM108, TMEM178A, TMEM178B, TMOD2, TNIK, TNPO1, TNR, TOP6BL, TOX, TRAPPC9, TRIM2, TRMT9B, TSHZ2, TSPAN5, TSPAN7, TTC3, TTC9B, TUSC3, UBE3A, ULK4, UNC13A, UNC13B, UNC79, UNC80, VGF, VPS13C, VPS8, WASF1, XKR4, XKR6, XPO1, XPR1, XYLT1, ZNF385D

Column: 41586_2026_10877_MOESM15_ESM.xlsx-9mo_-_APM-Unnamed_46
Genes (424): ABHD6, ADD2, ADGRL3, AFAP1, AFDN, AFF2, AFF3, AGAP1, AGTPBP1, AKAP6, AKAP9, AKT3, ANK2, ANK3, ANKIB1, ANKRD36, ANKRD36C, ANKRD44, ANKS1B, ANO10, ANO4, APBA1, APP, ARB2A, ARFGEF3, ARID1B, ARL15, ARL17B, ARPP21, ASTN2, ASXL3, ATP8A1, ATP8A2, ATP9A, ATRX, ATXN1, AUTS2, BACH2, BASP1, BCL11A, BCL11B, BICD1, BMERB1, BMPR2, BRAF, BTBD9, BTD, CACNA1A, CACNA1B, CACNA1C, CACNA1E, CACNA2D1, CACNB4, CADM1, CADPS, CAMK4, CASK, CBFA2T2, CBLB, CCNH, CCSER1, CCSER2, CDH11, CDH18, CDH4, CDHR3, CDKAL1, CDKL5, CECR2, CELF1, CELF2, CELF4, CELF5, CEP170, CERS6, CLASP1, CLASP2, CMIP, CNKSR2, CNOT2, CNR1, CNTN1, CNTN3, CNTNAP2, COG5, COP1, CORO2B, CPE, CPEB3, CRACD, CRLF3, CRMP1, CSMD2, CSRNP3, CSRP2, CTIF, CTNNA2, CTNND2, CTTNBP2, CUX2, CXADR, CYRIB, DAB1, DCC, DCLK1, DCX, DIP2C, DLG2, DLGAP1, DLGAP2, DMD, DNAAF9, DOCK3, DOCK4, DOK6, DOP1B, DPP10, DPP6, DPY19L1, DPYD, DPYSL3, DSCAM, DSCAML1, DTNB, DYNC1I1, EDIL3, ELAVL2, EML1, ENO4, ENOX1, EPHA3, EPHA5, EPHB1, ERC1, ERC2, EVL, EXOC4, EXOC6B, EXT1, FAF1, FAM110B, FAT3, FBXL17, FBXL2, FCHSD2, FER, FGF12, FILIP1L, FLRT2, FMNL2, FNBP1L, FOCAD, FOXN3, FRMD4A, FRMD4B, FRMD5, FSD1L, FUT9, FYN, GABRB1, GABRB3, GAREM1, GDAP1, GNAO1, GNG2, GNG4, GPHN, GPM6A, GPR137C, GRIA1, GRIA2, GRIA3, GRID1, GRIK2, GRIN2B, GRIP1, GRM7, GSE1, GSK3B, GUCY1A2, HECTD4, HECW1, HERC1, HIVEP2, HOMER1, HS6ST3, HUNK, IGF1R, IL1RAPL1, IL7, IQCJ-SCHIP1, ITSN1, JAZF1, JMJD1C, KALRN, KANSL1, KCNB2, KCND2, KCNH7, KCNQ3, KCTD16, KHDRBS2, KHDRBS3, KIAA1328, KIDINS220, KIF1B, KIF5C, KIFAP3, KLF7, KLHL29, LARGE1, LCOR, LDLRAD4, LRRC7, LRRTM4, MACO1, MACROD2, MAP1B, MAP2, MAPK8, MAPT, MARCHF1, MBD5, MED13L, MEF2C, MEIS2, MGAT5, MICAL3, MLLT3, MNAT1, MSRA, MTMR7, MTSS1, MYCBP2, MYO5A, MYO9A, MYT1L, NALF1, NAV1, NAV3, NBEA, NCAM1, NCKAP5, NCOA1, NCOA2, NEDD4L, NELL2, NEO1, NEUROD6, NEXMIF, NF1, NFASC, NFIB, NKAIN2, NMNAT2, NOL4, NREP, NRG3, NRP1, NRXN1, NSG2, NTM, NTRK3, OPCML, OSBP2, OTUD7A, PACS1, PAFAH1B1, PAK3, PAK5, PAM, PBX1, PCDH11X, PCDH9, PCLO, PCNX2, PDE1A, PDE4D, PDE5A, PDE7A, PDXDC1, PGAP1, PHACTR1, PHACTR3, PHF14, PHKB, PID1, PLCB1, PLCL2, PLEKHA5, PLPPR1, PLXNA2, PLXNA4, PPFIA2, PPM1E, PPM1L, PPP2R2B, PPP2R3A, PPP2R5E, PPP3CA, PRKACB, PRKCE, PRKG1, PRKN, PTBP2, PTK2, PTPN4, PTPRD, PTPRN2, PTPRO, PTPRS, R3HDM1, R3HDM2, RABGAP1L, RALGAPA1, RALGPS1, RALYL, RAPGEF2, RAPGEF6, RASA1, RBFOX1, RBFOX2, RERE, RGS7, RIMS1, RIMS2, RIN2, ROBO1, ROBO2, RORA, RUNX1T1, SATB2, SBF2, SCAPER, SDK1, SEMA6D, SEPTIN11, SETBP1, SH3GL2, SH3KBP1, SH3RF3, SHANK2, SHC3, SHTN1, SIPA1L3, SLA, SLC22A23, SLC44A5, SLC4A10, SLC8A1, SMARCC1, SMYD3, SNAP25, SNAP91, SORBS1, SORBS2, SOS1, SOX11, SPIRE1, SPOCK1, SPTBN1, SRGAP1, SRGAP3, SRPK2, SRRM4, SSBP2, SSH2, ST6GALNAC3, ST7, STAG3, STAU2, STMN2, STXBP1, STXBP5, SUPT3H, SYN3, SYT1, SYT14, TAFA1, TANC2, TCF12, TCF20, TCF4, TENM4, TFDP2, TG, THSD7A, TIAM1, TIAM2, TIMP3, TMCC1, TMEFF1, TMEM108, TMEM178B, TNIK, TNRC6B, TOP6BL, TRAPPC9, TRIM2, TRIO, TTC28, TTC3, TTLL7, TTN, UBE3A, UNC5D, UNC79, USP9Y, VEZT, WASF1, WDR7, WNK2, XKR4, XKR6, ZBTB18, ZEB2, ZFAND3, ZNF292, ZNF462, ZNF608, ZNF609, ZNF704, ZNF804A, ZSWIM6

Column: 41586_2026_10877_MOESM15_ESM.xlsx-9mo_-_APM-Unnamed_54
Genes (423): ABAT, ADAMTS3, ADAMTS6, ADGRL2, ADGRL3, ADK, AFG2A, ALCAM, ALMS1, ANAPC11, ANKUB1, ANLN, ANP32E, ARHGAP11B, ARL6IP6, ASAP1, ASPM, ATAD2, ATAD5, ATP2B1, B3GAT2, BEST3, BHLHE40, BIRC5, BLM, BMPR1B, BRCA2, BRIP1, BUB3, C11orf96, C3orf70, CACNB2, CADM2, CALR, CASK, CBX3, CBX5, CCDC138, CCDC80, CCDC88A, CCNB2, CDC25C, CDC42BPA, CDH2, CDH20, CDK1, CDK5RAP2, CDK6, CEMIP2, CENPE, CENPF, CENPH, CENPK, CENPO, CENPP, CENPU, CEP128, CEP135, CEP192, CEP57, CEP83, CHD1, CHD7, CHD9, CHEK1, CHIC2, CHL1, CHST9, CIP2A, CIT, CKAP2, CKAP5, CKB, CKLF, CKS1B, CLSPN, CLVS2, CMC2, CNTLN, COL1A2, COMMD10, CPAP, CPNE8, CRB1, CSMD1, CTCF, CTNNA2, DBF4, DDX5, DEK, DEPDC1B, DGKB, DHFR, DHX9, DIAPH2, DIAPH3, DLG2, DLGAP5, DLX1, DLX2, DNAH11, DOCK10, DPP10, DPP6, DST, DTL, DTYMK, DUT, DYNLL1, E2F3, ECM2, ECT2, EEF1B2, EGFR, EGR1, EIF4G3, ENOSF1, EPB41L3, ERBB4, ERH, ESCO2, ETV1, ETV6, EZH2, FABP5, FANCC, FANCD2, FANCI, FAT3, FBXL7, FBXO5, FBXW7, FGD4, FOS, FREM2, FUS, GABRG3, GALNT13, GEN1, GINS1, GLCCI1, GLIS3, GMNN, GPC6, GPHN, GRIA4, GRID2, GRIK3, GSTCD, GTSE1, H1-10, H1-2, H1-3, H1-4, H1-5, H2AC20, H2AX, H2AZ1, H2AZ2, H3-3A, H3C2, H4C3, HAS2, HAT1, HELLS, HMGB1, HMGB2, HMGB3, HMGN2, HNRNPA1, HNRNPA2B1, HNRNPA3, HNRNPD, HNRNPDL, HNRNPR, HP1BP3, HS6ST2, HSP90B1, IER2, IER3IP1, IFT25, IMMP1L, INPP4B, ITGB3BP, ITGB8, ITPRID2, JMJD1C, JPT1, KIAA1958, KIF11, KIF14, KIF15, KIF18A, KIF18B, KIF20B, KIF2C, KIF4A, KIRREL3, KLF12, KNL1, KPNA2, LBR, LCORL, LDHB, LDLRAD3, LGALS1, LGR4, LHFPL3, LHFPL6, LIN9, LMNB1, LRRN1, LSM3, LSM4, MAD2L1, MAGI1, MAML2, MAML3, MAP2, MAP3K1, MAP3K20, MAPK10, MAPKAP1, MARCKS, MCM10, MCM3, MCM4, MCMBP, MDGA2, MELK, METAP1D, MIS18BP1, MKI67, MMS22L, MOXD1, MRC2, MSI2, MT-CO2, MYBL2, MYO1E, NASP, NCAM1, NCAPG, NCAPG2, NDC80, NFIA, NLGN4X, NOSTRIN, NOVA1, NPAS3, NPY, NR6A1, NRIP1, NRP1, NSD2, NTRK2, NUCKS1, NUDT1, NUF2, NUSAP1, OLA1, OLIG1, ORC6, OSBPL3, PA2G4, PARD3, PARP1, PARPBP, PBK, PBX3, PCDH15, PCLAF, PDE3A, PDE3B, PDE4B, PDE7B, PDGFRA, PDZRN3, PEAK1, PELI1, PFN2, PHLPP1, PHYHIPL, PIEZO2, PLEKHH2, PNRC2, POLA1, POLQ, POU3F2, PPIA, PPP1R1C, PRCP, PRIM2, PRKDC, PROX1, PSD3, PSIP1, PSMA7, PTMA, PTPRT, PTPRZ1, PTTG1, QKI, RAB27B, RAB3IP, RACGAP1, RAD21, RAD51AP1, RAD51B, RAN, RANBP1, RANBP17, RB1, RBBP4, RBBP8, RBL1, RBMS3, RBP1, RDX, RFC3, RFX3, RFX4, RNASEH2B, RND3, ROBO1, RORB, RPA3, RPL22L1, RPS11, RPS16, RPS19, RPS21, RPS27L, RPS3, RPS3A, RPSA, RRM1, RRM2, RTKN2, RTN4, RTTN, SALL1, SALL3, SEMA3A, SEMA5A, SEPTIN7, SERINC5, SFPQ, SGO1, SH3D19, SKA3, SLC25A12, SLC44A1, SMC2, SMC4, SMC6, SMOC1, SNRPD1, SNRPD2, SNRPE, SNRPF, SNRPG, SNTG1, SOX2, SOX5, SOX9, SPC25, SPCS3, SRGAP2B, SRSF3, STAG1, STIM2, STK3, STMN1, STON2, STXBP5L, SUB1, SYT1, TAGLN3, TANC1, TBC1D5, TCF12, TCF4, TEAD1, TGFB2, TGIF1, TIAM1, TLE1, TMPO, TMSB15A, TNC, TNIK, TOP2A, TPI1, TPX2, TRA2B, TRIM44, TTC28, TTK, TUBA1A, TUBA1B, TUBB, TUBB4B, TYMS, UBB, UBE2C, UBE2T, UQCC2, USP1, UST, VRK1, WWOX, WWTR1, XRCC2, XRCC5, YBX1, ZEB1, ZEB2, ZFAND6, ZFP36L1, ZFPM2, ZGRF1, ZNF367

Column: 41586_2026_10877_MOESM15_ESM.xlsx-9mo_-_APM-Unnamed_62
Genes (147): AFDN, ANKUB1, ARID1B, ASAP1, ATRNL1, ATRX, AUTS2, BASP1, BCL11B, BEX1, BTG1, CACNA2D1, CASK, CCDC88A, CCNI, CCSAP, CD24, CDH2, CECR2, CEP170, CERS6, CLASP2, CNR1, COPG2, CRACD, CRMP1, CSNK1E, DCLK2, DCX, DDAH2, DDX5, DPYSL2, DPYSL3, DSCAML1, EBPL, EGR1, EIF4G2, ELAVL2, ELAVL3, ELAVL4, ENAH, FBXO11, FNBP1L, FOXN3, GLCCI1, GNAQ, GPM6A, GRIA2, GSE1, GTF2I, H1-10, H3-3A, H3-3B, HDAC2, IGFBPL1, JPT1, JUND, KALRN, KAT6B, KCNH7, KHDRBS1, KLF12, KLF7, KLHL24, KMT2A, MAML3, MAP1B, MAP2, MAP4K4, MAPK8, MARCHF1, MARCKS, MARCKSL1, MBD5, MEIS2, MEX3A, MLLT11, MTSS1, MYCBP2, MYL6, NAV3, NCAM1, NFIA, NFIB, NFIX, NRXN3, PAK3, PBRM1, PBX1, PDE1C, PDE4D, PEG10, PKIA, PLCB1, PLK2, PLPPR1, POU3F3, PPP1R14B, PRKCA, PRKG1, PTBP3, PTMA, PTMS, PTPRS, RASGRP1, RERE, RIPOR2, RND3, ROBO1, ROBO2, RORA, RPAIN, RPL10, RPL24, RPL34, SEPTIN11, SERINC5, SLCO5A1, SMOC1, SNTG1, SOX11, SOX4, SSH2, SSTR2, STMN1, STMN2, SUMO2, TCF12, TCF4, TIAM1, TMSB10, TMSB15A, TMSB4X, TRIM13, TTC3, TUBA1A, TUBB, TUBB2B, TUBB3, USP22, ZBTB20, ZEB2, ZMIZ1, ZNF292, ZNF428, ZNF609, ZNF704

Column: 41586_2026_10877_MOESM15_ESM.xlsx-9mo_-_APM-Unnamed_70
Genes (285): AASS, ABHD3, ACSL3, ADAMTS3, ADAMTS6, ADGRB3, ADGRL2, ADGRL3, AGAP1, AHCYL2, AKAP13, AKAP6, ALCAM, ANKFN1, ANKUB1, ANTXR1, APBB2, ARHGAP42, ARHGEF3, ARHGEF7, ASAP1, ASCC3, ATP2B1, BCAN, BHLHE40, BMPR1A, BMPR1B, BRINP3, C1orf21, CACNB2, CADM2, CAMK2D, CASK, CBLB, CCDC88A, CD9, CDC42BPA, CDH2, CDH20, CDK14, CDK6, CHD1, CHD7, CHD9, CHST11, CHST9, CNTN1, COBL, COL4A1, COL4A2, CPNE4, CPNE8, CRB1, CREB5, CRY1, CSMD1, CSMD3, CTNNA2, DCLK2, DENND2A, DENND5B, DGKB, DIP2B, DNAJC1, DNM3, DOCK1, DOCK10, DOCK4, DPF3, DPP6, DSEL, DST, DTNA, EGFR, EHBP1, EIF4G3, EPB41L2, EPN2, ERBB4, ETV1, ETV6, EVI5, EYA4, EYS, FAM13C, FARP1, FAT3, FBXL7, FBXW7, FGD4, FHIT, FILIP1L, FNDC3B, FOXJ3, FREM2, GAD1, GALNT13, GAP43, GLCCI1, GLIS3, GNB4, GPC6, GPHN, GRIA4, GRID2, HIP1, HIVEP3, HSP90B1, HSPA5, HSPD1, HSPH1, IGF2BP3, IGFBP2, IGSF11, IMMP2L, ITGB8, ITPR2, ITPRID2, JAG1, JAM3, KANK1, KAT2B, KCND2, KCNMB2, KIAA1958, KLF12, LDLRAD3, LHFPL3, LHFPL6, LPP, LRBA, LRIG1, LRP1B, LRRC4C, LRRTM4, LSAMP, LUZP2, MAGI1, MAGI2, MAMDC2, MAML2, MAP2, MAP2K5, MAP3K1, MAP4K5, MAPK10, MBNL1, MDGA2, MDM2, MEGF11, MMP16, MOXD1, MSI2, MTAP, MYO10, NAALADL2, NAV2, NBAS, NBEA, NCAM2, NCKAP5, NEGR1, NFIA, NHSL1, NLGN1, NLGN4X, NLGN4Y, NOVA1, NPAS3, NR6A1, NRIP1, NRP2, NTRK2, NXPH1, OLIG1, PARD3, PCDH15, PCDH9, PDE10A, PDE3A, PDE4B, PDE7B, PDGFRA, PDIA3, PDIA6, PDZRN3, PEAK1, PELI1, PHLPP1, PID1, PIGC, PLEKHH2, PLS3, PPP1R1C, PPP2R2B, PRKCA, PRKD1, PSD3, PTAR1, PTCHD4, PTPN13, PTPRG, PTPRZ1, QKI, RAB27B, RAD51B, RANBP17, RBMS3, REDIC1, REV3L, RFTN2, RFX3, RFX4, RGS6, RHOBTB3, RNF180, RORB, RPS27L, RYR3, SAMD4A, SASH1, SCD5, SCN3A, SEMA5A, SESN3, SEZ6L, SH3D19, SH3RF3, SIK3, SIPA1L1, SLC24A3, SLC2A13, SLC35F1, SLC44A5, SLC4A4, SLC60A2, SMC5, SMOC1, SNTG1, SORCS1, SORCS3, SOX5, SOX6, SOX9, SPATA6, SPRED1, ST8SIA1, STIM2, STK3, SUMF1, TANC1, TANC2, TAOK3, TBC1D5, TCF12, TCF7L2, TEAD1, TJP1, TLK1, TNC, TNFRSF10B, TNIK, TPST1, TRIM24, TRIM44, TRIO, TRPS1, UBE2E2, UGGT2, ULK4, UST, VAV3, VGF, VMP1, WNK3, WSB1, WWOX, WWTR1, ZEB1, ZFAND6, ZFPM2, ZMAT3, ZNF521, ZNF827, ZSWIM6
